Paper: PMC12723540
Gene lists read by software from the paper's tables and supplementary files (Rummagene). Names were converted to human gene symbols, whatever the organism studied; row order is not kept.

Column: eh5c00262_si_001.pdf-0-Antibody
Genes (13): AKT1, FAS, LIPE, ACOX1, MTTP, IARS1, APOB, SREBF1, FABP1, ACLY, PNPLA2, FABP4, DGAT2
